Paper: PMC3923000
Gene lists read by software from the paper's tables and supplementary files (Rummagene). Names were converted to human gene symbols, whatever the organism studied; row order is not kept.

Column: 1755-8794-7-10-S4.doc-0-Gene
Caption: 10-8: SLC2A9 (rs11722228, combined P = 8.98 × 10-31) and ABCG2 (Combined P = 3.3**4**)  Additional file 4: Table S2SNPs failed to be validated in the validation stage in the present study  Click here for file
Genes (5): AGAP1, VEGFC, TNFRSF11B, SEC22B, TET2
